Gene lists read by software from the paper's tables and supplementary files (Rummagene). Names were converted to human gene symbols, whatever the organism studied; row order is not kept.

Genes (7): BGLAP COL1A1 COL1A2 GAPDH IGF1 IGF2 SPP1
Column: ar2101.nxml--Target_gene
Caption: First-strand cDNA synthesis of **1**  Primer design for semi-quantitative reverse transcription-polymerase chain reaction analysisALPSenseAntisenseOCNOPNIGF-IIGF-IITGF-β1 [53]COL1A1COL1A2GAPDH [16]

Paper: PMC1794534
